Paper: PMC10363146 (part 16 of 27)
Source: Rummagene, which extracts columns of genes from supplementary tables. Genes are given as human symbols even where the study used another organism, and not in the table's order.

Column: 41598_2023_38681_MOESM1_ESM.pdf-429-CD8B
Caption: statistically significant increase of Myc in normal compared to tumour tissue (Supplementary file, Fig. **S1**)  Supplementary Information
Genes (26): BRD9 CHRD CLDN3 DDX39A EIF1AD FXYD1 HLA-DOB ITGAD KCNQ5 KCTD20 LRP10 NELL2 OPRL1 PCDH19 PDIA5 PLPPR2 RALA RBMX2 SEC23A SLC10A3 STK38L TCF3 TNFRSF6B TNIP2 TRIOBP ZNF217

Column: 41598_2023_38681_MOESM1_ESM.pdf-429-SHC2
Caption: statistically significant increase of Myc in normal compared to tumour tissue (Supplementary file, Fig. **S1**)  Supplementary Information
Genes (22): ABCA6 AMH ANO1 APOBEC3H ARHGAP11B CAD CRABP2 DPP9 FNBP1 IGFBPL1 KRT34 MAZ NDP PRELID3A RBMXL1 RPS19 SCMH1 SCN5A SDF2L1 SH2D3C STK38 VENTX

Column: 41598_2023_38681_MOESM1_ESM.pdf-430-PPRC1
Caption: statistically significant increase of Myc in normal compared to tumour tissue (Supplementary file, Fig. **S1**)  Supplementary Information
Genes (26): ANKRD1 BMP1 COL5A2 CORO1C DNAJB11 ETS2 FPR1 FSTL1 HLA-DQA2 IL18BP IL4R LILRB2 LRRC25 OSR1 PLD2 PLEKHO1 RBM24 SERPINB8 SHC1 SLC2A14 SOX9 TAC1 TMPRSS11D TNXB TSKS TWIST1

Column: 41598_2023_38681_MOESM1_ESM.pdf-430-GUCY1A2
Caption: statistically significant increase of Myc in normal compared to tumour tissue (Supplementary file, Fig. **S1**)  Supplementary Information
Genes (26): APOBEC3A ATP8B2 BATF C11orf24 CEBPD CIROZ CKAP4 CNN2 DOK2 EFEMP2 GPR176 HNRNPAB IFITM2 INAFM1 KRT33B NLGN2 NRBP1 PLAC8 PLB1 RFTN1 SACS TPRG1 TYROBP VASP ZDHHC18 ZFP36

Column: 41598_2023_38681_MOESM1_ESM.pdf-430-CTTNBP2NL
Caption: statistically significant increase of Myc in normal compared to tumour tissue (Supplementary file, Fig. **S1**)  Supplementary Information
Genes (24): ADGRG1 AGFG1 C1QC CCL3 CD300E DCLK1 DTX2 EEIG2 EMILIN1 FLNA IL7R INPP1 ITGB3 JAML KCNQ3 KCTD4 LBR MATN4 NOP2 PPFIBP1 PTCRA SERPINE2 SFN YWHAG

Column: 41598_2023_38681_MOESM1_ESM.pdf-430-HUS1B
Caption: statistically significant increase of Myc in normal compared to tumour tissue (Supplementary file, Fig. **S1**)  Supplementary Information
Genes (26): BTK CARHSP1 CDKN2A CMTM7 COL15A1 CORO1A CSF2RB ETV6 FAS GZMM IL10RA IL32 IRF1 JOSD1 JUND KCTD10 LIF LILRA1 LSR MYO9B PMM2 RBP1 TEDC1 TPM3 TRPM2 TSC22D2

Column: 41598_2023_38681_MOESM1_ESM.pdf-430-ANKRD53
Caption: statistically significant increase of Myc in normal compared to tumour tissue (Supplementary file, Fig. **S1**)  Supplementary Information
Genes (26): AMOTL1 ARHGDIB BCL9L BOC BTN2A2 CEACAM4 CELF2 COL6A5 CTSS CYRIA DBN1 HLA-DRA IGFBP7 ITGAM LTB NEXN OGFRL1 PGM2 SAP30BP SEZ6L2 SIGLEC7 SLC10A6 SULF2 TMC8 TNFAIP1 UBE2C

Column: 41598_2023_38681_MOESM1_ESM.pdf-430-PKMYT1
Caption: statistically significant increase of Myc in normal compared to tumour tissue (Supplementary file, Fig. **S1**)  Supplementary Information
Genes (25): ARHGAP1 BCAR1 C6 CCDC97 CXCR6 CYTH2 GTSE1 IGFLR1 NR2F1 NRG3 PTGDR REEP2 RHBDF1 ROR1 SEMA6A SERTAD1 SIRPG STAT4 TKT TMEM39A UNC5CL VAT1 VSTM2L WARS1 XAF1

Column: 41598_2023_38681_MOESM1_ESM.pdf-430-SPN
Caption: statistically significant increase of Myc in normal compared to tumour tissue (Supplementary file, Fig. **S1**)  Supplementary Information
Genes (25): ADAM17 CALHM2 CCM2 CCR6 CLDN6 DUSP4 EMP1 LRRC4C LRRC8A LTBP4 MNDA MYDGF MYO3A PREX1 PTPRC RALY RET RUBCN SIGLEC16 SLC37A2 SQSTM1 TACC3 TNIK VASH1 YTHDF1

Column: 41598_2023_38681_MOESM1_ESM.pdf-430-NALCN
Caption: statistically significant increase of Myc in normal compared to tumour tissue (Supplementary file, Fig. **S1**)  Supplementary Information
Genes (25): ADRA1D AREG ART5 CENPA FCHSD2 GPR25 IL16 ITGA4 KEL MALT1 MVP NXT1 PDCD1LG2 PLEKHG1 PPM1M RGS20 RPGR RTL3 SGTB SIGLEC5 SLC1A3 SLC26A2 SLC6A20 TRIM22 TRIP13

Column: 41598_2023_38681_MOESM1_ESM.pdf-430-TNMD
Caption: statistically significant increase of Myc in normal compared to tumour tissue (Supplementary file, Fig. **S1**)  Supplementary Information
Genes (25): ACVR1 APOBEC3G CCR7 CHORDC1 CLSTN2 DACT3 DSCC1 ELL2 FZD8 GARRE1 HOATZ IKBKE KCND1 MAP3K20 OAS1 PCDHGA10 PSMD7 RAPH1 RUNX1 SPARCL1 STAT2 TTC39A XCL2 XYLT1 ZNF830

Column: 41598_2023_38681_MOESM1_ESM.pdf-430-PF4V1
Caption: statistically significant increase of Myc in normal compared to tumour tissue (Supplementary file, Fig. **S1**)  Supplementary Information
Genes (25): CCDC3 CEP89 CSMD2 FAM114A1 FIBIN IFI6 IL12B IRAG1 LMOD1 LOXL2 MCRIP1 MYBPC2 QTMAN RESF1 SAE1 SGCD SGCE SHISA2 SRP19 TBC1D10B TLR9 TM4SF19 WBP4 WDR1 ZFP36L2

Column: 41598_2023_38681_MOESM1_ESM.pdf-431-MTA2
Caption: statistically significant increase of Myc in normal compared to tumour tissue (Supplementary file, Fig. **S1**)  Supplementary Information
Genes (26): ARSI C1QTNF1 C1S CADM3 CEMIP2 CHRM1 CIMAP1B COL4A2 CYP21A2 DEPP1 FUT4 GALNT5 HRH1 MEX3A MTCL1 OLFML2B PODN PPP1R2C RAP2B RRS1 S100A16 SCG2 SLCO5A1 SPRY1 STX11 VIM

Column: 41598_2023_38681_MOESM1_ESM.pdf-431-C13orf18
Caption: statistically significant increase of Myc in normal compared to tumour tissue (Supplementary file, Fig. **S1**)  Supplementary Information
Genes (24): CAVIN3 CCL18 CCN1 CD300A CD300C CFB CIMAP1C CLEC11A COL4A1 DNM1 GNA15 IRAK2 ITGA5 ITGAX LMNA MGP P3H1 PHF19 PLEK ROPN1L S100A3 SLC27A3 WAS YWHAH

Column: 41598_2023_38681_MOESM1_ESM.pdf-431-KRT18
Caption: statistically significant increase of Myc in normal compared to tumour tissue (Supplementary file, Fig. **S1**)  Supplementary Information
Genes (25): BAX CD151 CD3E CDH24 CRISPLD2 DAW1 DUSP10 EPB41L2 EPHA2 FKBP1A FZD1 HABP2 HLA-DOA IRF9 KCNK6 LHFPL6 LILRA5 MAPK7 MMP23B OLFM4 PSG1 RASAL3 SHF SIGLEC9 ZFPM2

Column: 41598_2023_38681_MOESM1_ESM.pdf-431-RPIA
Caption: statistically significant increase of Myc in normal compared to tumour tissue (Supplementary file, Fig. **S1**)  Supplementary Information
Genes (26): AXL CEP112 CHI3L2 DNAJC2 DTNA ELK3 FCGR2A GRIA1 HP ITPKC KLHL29 MUC12 MYO1G NUDT11 OSMR PCDHGC3 PHETA1 PLAC9 PRSS23 PSMB10 SERPINB1 SMAP2 TEAD4 TP53 TRIM21 WNT5B

Column: 41598_2023_38681_MOESM1_ESM.pdf-431-LRRC42
Caption: statistically significant increase of Myc in normal compared to tumour tissue (Supplementary file, Fig. **S1**)  Supplementary Information
Genes (26): ALYREF ARHGAP22 ARPC5 CCDC88B CDR2 CHRNB2 CXCL8 DBNDD1 FHL2 FHOD1 FKBP11 HTR7 KIF21B MMP7 NCKAP1L NOD2 PLXDC1 PNRC1 POSTN PTPN12 SAMD3 SASH3 SCRG1 TAGLN TMEM200B WSCD2

Column: 41598_2023_38681_MOESM1_ESM.pdf-431-FAM129A
Caption: statistically significant increase of Myc in normal compared to tumour tissue (Supplementary file, Fig. **S1**)  Supplementary Information
Genes (25): ACOT9 ADAMTS10 ALKAL2 APOLD1 CAP2 CST5 FADS2 FLNC IL27 IPO4 KIF19 LTB4R LTC4S NACAD NFKBID PECAM1 PLD4 PPP1R9B REEP4 SECTM1 SPINDOC TMEM98 UCN UTP6 VSIG4

Column: 41598_2023_38681_MOESM1_ESM.pdf-431-VCAN
Caption: statistically significant increase of Myc in normal compared to tumour tissue (Supplementary file, Fig. **S1**)  Supplementary Information
Genes (26): AHR CCDC86 CD37 CDR2L CLEC5A EXOSC3 FOXM1 GNG4 HROB IL13RA1 ITGA7 LTBR MAP3K7CL PAQR9 PCDHB10 PLIN3 PTPN22 RCN1 RIMKLB RPL28 SELL SF3B4 SLC35G2 SV2A THOC6 TMSB15B

Column: 41598_2023_38681_MOESM1_ESM.pdf-431-CD1C
Caption: statistically significant increase of Myc in normal compared to tumour tissue (Supplementary file, Fig. **S1**)  Supplementary Information
Genes (25): B2M CFAP210 CHD1 CLDND1 CWC22 FCGR2C GNB4 HDAC7 HMGA1 IFI44 IL18 KLHL25 LRRC20 NIP7 NMB NPPB NPTXR PDE5A SEMA6B SLAMF7 SLC9A9 SYDE1 TDO2 TEKT3 ZDHHC5

Column: 41598_2023_38681_MOESM1_ESM.pdf-431-ANP32B
Caption: statistically significant increase of Myc in normal compared to tumour tissue (Supplementary file, Fig. **S1**)  Supplementary Information
Genes (26): ACBD3 ANXA4 BCL2L12 CCL14 CD209 DMP1 E2F6 EIF2S2 GFUS GIMAP5 IL10RB INTS8 LRRN4CL LUM LYVE1 PLCB3 PSORS1C1 RAD51 RASSF3 REG1A RNF213 RPF2 SYNCRIP SYNPO2 TBX21 ZNF267

Column: 41598_2023_38681_MOESM1_ESM.pdf-431-DEFB109P1B
Caption: statistically significant increase of Myc in normal compared to tumour tissue (Supplementary file, Fig. **S1**)  Supplementary Information
Genes (25): ANKDD1A AURKB CD1A CRYBB2 DUSP16 EBF3 ENDOD1 FN1 HIVEP2 KANK2 KCNH2 LENG9 LGI1 LMBR1L LRRC15 MEOX1 NOTCH2 PIM2 REXO1 RPL39L SCT SERTAD3 TAPBP TMEM214 ZNF536

Column: 41598_2023_38681_MOESM1_ESM.pdf-432-POLR3D
Caption: statistically significant increase of Myc in normal compared to tumour tissue (Supplementary file, Fig. **S1**)  Supplementary Information
Genes (25): ACTN1 ARID5A BAZ1A CABYR CDH22 CHSY1 DMRT1 EIF4A1 FHL3 FOS ICAM1 JUN LY6H MDFI MICAL2 MMP11 MYADM NFIL3 PLSCR3 PXDC1 RHOB SBNO2 TGFB1I1 TNFAIP3 TREM1

Column: 41598_2023_38681_MOESM1_ESM.pdf-432-TMEM43
Caption: statistically significant increase of Myc in normal compared to tumour tissue (Supplementary file, Fig. **S1**)  Supplementary Information
Genes (25): CCL4L2 CLIC1 EMP1 ETS1 INHBA ITPRIP KBTBD2 KDM6B LATS2 LILRB4 LIMD2 LSP1 LYAR MAFF MCUB MN1 NFAM1 NFKBIA PHLDA1 SLC2A3 STC1 TAMALIN TSPAN18 UTP25 ZFP36

Column: 41598_2023_38681_MOESM1_ESM.pdf-432-NOP56
Caption: statistically significant increase of Myc in normal compared to tumour tissue (Supplementary file, Fig. **S1**)  Supplementary Information
Genes (25): BRINP2 CD63 CST7 EHBP1L1 ERF FPR2 INKA2 KDM6B LILRB1 NOCT PPP1R15A PPP1R15B PTGIR RAI14 RELA RGL1 RGS19 SH3BP5 SLA TBXAS1 TIMP2 TNFSF10 WBP1L WDR43 XIRP1

Column: 41598_2023_38681_MOESM1_ESM.pdf-432-GGT5
Caption: statistically significant increase of Myc in normal compared to tumour tissue (Supplementary file, Fig. **S1**)  Supplementary Information
Genes (25): ADPRS ARRB2 BCL6B CAMSAP1 CCN1 CD101 DUSP1 F2RL3 FHL1 FOSL1 KPNA2 LCP1 LPGAT1 NDEL1 PKDCC PPIB RIOK1 SEPTIN5 SERPINB8 SSTR4 SYT11 TAF5L TIGIT TNFRSF10D TNNT3

Column: 41598_2023_38681_MOESM1_ESM.pdf-432-RUSC2
Caption: statistically significant increase of Myc in normal compared to tumour tissue (Supplementary file, Fig. **S1**)  Supplementary Information
Genes (25): ACTB BYSL CARD16 CFHR3 CXCR4 DGKA DNAJB5 FLRT2 GAR1 GBP5 HBEGF JMJD6 MPEG1 NOCT NOLC1 PELI1 PFKFB3 PLPP2 PNRC1 RASGRP4 SEMA4C SERTAD1 SLC24A3 TLNRD1 TNFRSF10A

Column: 41598_2023_38681_MOESM1_ESM.pdf-432-CDK2
Caption: statistically significant increase of Myc in normal compared to tumour tissue (Supplementary file, Fig. **S1**)  Supplementary Information
Genes (23): AREG B3GNT5 CD81 CHFR DDX21 ENTHD1 GEM GRIN2D LAT MRC2 MYADM NEDD9 PLK2 RFX2 RUNX3 S100A8 SEC23A SNAI1 SOX7 SPRY4 TMEM196 TMEM268 UBASH3A

Column: 41598_2023_38681_MOESM1_ESM.pdf-432-TRIM67
Caption: statistically significant increase of Myc in normal compared to tumour tissue (Supplementary file, Fig. **S1**)  Supplementary Information
Genes (25): ADAMTS4 ARHGAP23 CACNA1C CLEC4D DDHD1 DYNLT4 HAUS2 HYOU1 KIAA1210 KLF4 LATS2 LHX9 NDC80 PDGFB PDLIM4 POLR3D PPM1D ROBO4 SERPINE1 SLC1A4 SLC2A14 SOCS3 TAL1 URB2 XPO6

Column: 41598_2023_38681_MOESM1_ESM.pdf-432-PLXNB3
Caption: statistically significant increase of Myc in normal compared to tumour tissue (Supplementary file, Fig. **S1**)  Supplementary Information
Genes (22): APOLD1 ATG9B CCL2 DPY19L1 ETF1 GPR4 HSPB1 HYCC1 IGSF6 IKZF3 ISG20L2 JUNB KCNJ14 KREMEN2 PPRC1 SFPQ SFRP5 SRGN STAT3 TMEM158 TPM2 URB2

Column: 41598_2023_38681_MOESM1_ESM.pdf-432-LOC727896
Caption: statistically significant increase of Myc in normal compared to tumour tissue (Supplementary file, Fig. **S1**)  Supplementary Information
Genes (25): A2M ADAP2 ARHGEF25 BACH1 C6orf141 CCDC88A CCR4 CHSY1 DCUN1D3 ELMO1 GTPBP4 ITGA5 JUNB MCL1 P4HB PHLDA3 PI15 PLK3 POLR1G PPP1R15A SPRY1 SRF THBS1 WNT9A ZSCAN9

Column: 41598_2023_38681_MOESM1_ESM.pdf-432-SH3BP5
Caption: statistically significant increase of Myc in normal compared to tumour tissue (Supplementary file, Fig. **S1**)  Supplementary Information
Genes (25): ACTN3 ADGRG6 BGN CCL7 CD68 CPM CSGALNACT2 CSRNP1 DDX3X DLC1 FOSB JOSD1 KCNE4 KLF5 MAP1A MORF4L2 PCSK5 PLCG1 PLEKHG2 PRXL2C RNF19B SMNDC1 SPNS1 TINF2 TMEM273

Column: 41598_2023_38681_MOESM1_ESM.pdf-432-Unnamed_0
Caption: statistically significant increase of Myc in normal compared to tumour tissue (Supplementary file, Fig. **S1**)  Supplementary Information
Genes (10): ASAP1 DENND5A ETS2 HBEGF JDP2 KLF10 KLF6 LMTK1 RNF122 WTAP

Column: 41598_2023_38681_MOESM1_ESM.pdf-433-PELO
Caption: statistically significant increase of Myc in normal compared to tumour tissue (Supplementary file, Fig. **S1**)  Supplementary Information
Genes (26): ARRDC3 CNN3 DEPP1 DPYSL2 DUSP14 DYSF EIF2S1 EIF3J FRMD8 GDI2 HYAL2 INTS6 KCNAB1 KCNE3 LIF MAPT MSANTD3 NIFK PDLIM2 PHLDA1 PLPP3 PUM3 SHC1 TBCCD1 TIMP3 ZNF281

Column: 41598_2023_38681_MOESM1_ESM.pdf-433-SEH1L
Caption: statistically significant increase of Myc in normal compared to tumour tissue (Supplementary file, Fig. **S1**)  Supplementary Information
Genes (26): ANGPTL4 APLN BTG1 CDH5 CDK17 EGR1 ELOVL5 EPC1 ERRFI1 FAM110D HIVEP2 HNRNPU KCNK3 NEDD4 NID1 PDGFRB PEA15 PEAR1 PER2 PRR16 S1PR1 SCARF1 SDE2 SHMT2 SLC15A4 TIE1

Column: 41598_2023_38681_MOESM1_ESM.pdf-433-ACLY
Caption: statistically significant increase of Myc in normal compared to tumour tissue (Supplementary file, Fig. **S1**)  Supplementary Information
Genes (25): ADAM17 BTN2A1 CD36 CD93 CEMIP2 CSPG4 CWC22 ERG FLT1 GJC1 JMJD6 LMCD1 MMRN2 NDRG1 NUCLEOLIN OPTN P2RY8 QSOX2 SRSF7 TCP1 UBA2 UBC USP13 ZBTB21 ZNF267

Column: 41598_2023_38681_MOESM1_ESM.pdf-433-SHANK3
Caption: statistically significant increase of Myc in normal compared to tumour tissue (Supplementary file, Fig. **S1**)  Supplementary Information
Genes (26): ACKR3 AGO2 APOBEC3A CORO1C DAXX ENPEP EPAS1 FLT4 GEMIN5 GNAI3 HBB KBTBD2 MCAM NFATC1 NOP14 NRAS NUP98 PGM3 PITPNC1 PLXND1 POLR2D ROBO4 SH2D3C SHROOM4 STX11 THBD

Column: 41598_2023_38681_MOESM1_ESM.pdf-433-CFLAR
Caption: statistically significant increase of Myc in normal compared to tumour tissue (Supplementary file, Fig. **S1**)  Supplementary Information
Genes (24): AFAP1 ANKRD40 BMP2 CACNA1C CCDC102B CDK18 CDKN2B CHD1 DGKD DNAJA1 DYRK3 FILIP1L GNB1 HSPA14 MAP3K14 PCDH12 PRPF38A RBM8A STARD13 TMEM255B TMIGD1 VEGFA YME1L1 ZNF395

Column: 41598_2023_38681_MOESM1_ESM.pdf-433-SH2B3
Caption: statistically significant increase of Myc in normal compared to tumour tissue (Supplementary file, Fig. **S1**)  Supplementary Information
Genes (25): AMMECR1L CLEC1A DIPK2B DNTTIP2 ENPP3 HNRNPA3 KLF9 NAA15 NONO PHF13 PLXNA2 PRDM1 PRPF4 RAP2A RASGRP3 RBMXL1 RPS6KA5 SEC14L1 SIK1 SLC35F1 SPRY2 STC2 TCAF2 UCK2 ZCCHC2

Column: 41598_2023_38681_MOESM1_ESM.pdf-433-YRDC
Caption: statistically significant increase of Myc in normal compared to tumour tissue (Supplementary file, Fig. **S1**)  Supplementary Information
Genes (25): ACTN1 ADGRL4 CA9 F2R FOSL2 FYN GPR176 HIC1 HILPDA HTR1F KCTD15 MAP4K4 NEDD9 NOTCH4 PANX1 PDE4B RBM15 RELB RIPK1 SLFN11 SOX17 SPIDR SPRED2 STEAP4 TLCD3A

Column: 41598_2023_38681_MOESM1_ESM.pdf-433-TRA2B
Caption: statistically significant increase of Myc in normal compared to tumour tissue (Supplementary file, Fig. **S1**)  Supplementary Information
Genes (26): ATF3 CNST DDX50 EHBP1 EPHA2 GJA4 IL6R MEDAG MSN NETO2 NUP58 PLEKHG1 PLVAP PRPS1 PYGL RALB RAPGEF5 RHOJ RRAGA SGCB SIRT1 SKIL SLC10A6 SRSF3 STAT3 TYMS

Column: 41598_2023_38681_MOESM1_ESM.pdf-433-C10orf119
Caption: statistically significant increase of Myc in normal compared to tumour tissue (Supplementary file, Fig. **S1**)  Supplementary Information
Genes (26): ADCY4 CALD1 CAVIN2 CD34 COL5A3 DCLRE1B DOCK6 GNA13 HNRNPK INHBB ITPKC LRRC70 MB21D2 P4HA1 PFKP PITPNB PLEKHA2 PTPRM PWP2 RBMS1 RLF S1PR3 SARAF STK10 TEX10 VIM

Column: 41598_2023_38681_MOESM1_ESM.pdf-433-ABL2
Caption: statistically significant increase of Myc in normal compared to tumour tissue (Supplementary file, Fig. **S1**)  Supplementary Information
Genes (25): BATF3 CALCOCO2 DLL4 EEIG2 EGR3 FRMD3 HDX KLHL20 LDB2 LONRF3 LRRC32 NFATC2 NOS3 NOVA2 NRP1 PPP1R18 RBM12 RGCC SAP30 SERTAD2 SMTN TAF4B TSR1 WAC WWTR1

Column: 41598_2023_38681_MOESM1_ESM.pdf-433-FOXC2
Caption: statistically significant increase of Myc in normal compared to tumour tissue (Supplementary file, Fig. **S1**)  Supplementary Information
Genes (26): ARAP3 BARX2 BNIP3L CGAS COL25A1 EGLN3 FDPS GEMIN4 GPR3 GRK5 KCTD20 KPNB1 MPI MSH6 NAF1 NEMP2 PCBP1 PIEZO1 PNO1 PRMT2IP PTPN12 RSL1D1 SCARB1 SLC16A1 TIPE1 TNFRSF4

Column: 41598_2023_38681_MOESM1_ESM.pdf-434-C9orf25
Caption: statistically significant increase of Myc in normal compared to tumour tissue (Supplementary file, Fig. **S1**)  Supplementary Information
Genes (25): ATP8B2 CASP7 COL21A1 CORO1C CYRIA ETS1 FAM110C FILIP1L GNA13 IFFO2 MSN MYD88 NRP1 NUAK2 NUP62 PHACTR1 PPP1R15B RAD51D RNF217 STAT3 TRPC4 VMP1 WDR3 ZFP36 ZNF496

Column: 41598_2023_38681_MOESM1_ESM.pdf-434-ADRA1B
Caption: statistically significant increase of Myc in normal compared to tumour tissue (Supplementary file, Fig. **S1**)  Supplementary Information
Genes (25): ACBD3 AMPD2 COL6A3 CTTNBP2NL CXCL2 DDIT4 DLC1 DUSP1 EXOC3L1 GPATCH4 ISG20L2 KLF10 KLF6 LZTS1 NDEL1 NRP2 POLD3 PTPRE RND3 SERTAD2 SLFN11 SOCS3 SPARC STK10 VIM

Column: 41598_2023_38681_MOESM1_ESM.pdf-434-GPR135
Caption: statistically significant increase of Myc in normal compared to tumour tissue (Supplementary file, Fig. **S1**)  Supplementary Information
Genes (24): ARL4C BCL6 BNIP3 CXCL2 DEPP1 DUSP14 F13A1 GNAI3 LEPROTL1 LRRC59 MAP4K4 MCL1 MYOF PFKFB3 PLEKHO2 RAI14 RSU1 S100A12 SAP130 SASH1 SLC35D2 WDR75 ZEB1 ZRANB3

Column: 41598_2023_38681_MOESM1_ESM.pdf-434-POLR1E
Caption: statistically significant increase of Myc in normal compared to tumour tissue (Supplementary file, Fig. **S1**)  Supplementary Information
Genes (24): ABL2 ADA BAZ1A C5AR1 CD300E CFLAR DAB2 EGFLAM ETV3 FHL2 FOSL2 GMEB1 GPATCH2 KLF4 MCTP1 PGAM4 PPP1R18 PYGL RIOK1 RNF145 S100A9 SGK1 SNAI1 ZEB2

Column: 41598_2023_38681_MOESM1_ESM.pdf-434-ALKBH5
Caption: statistically significant increase of Myc in normal compared to tumour tissue (Supplementary file, Fig. **S1**)  Supplementary Information
Genes (23): ADAMTS4 ADPRH CASP10 CCN1 CEP112 EBF1 EHBP1L1 EIF4A1 EMP1 EPHA2 GPR183 JUN KALRN MAPK12 PADI4 PHF13 RNF19A SP110 SRGN SYDE1 TRAM2 UBE2J1 ZEB2

Column: 41598_2023_38681_MOESM1_ESM.pdf-434-ESAM
Caption: statistically significant increase of Myc in normal compared to tumour tissue (Supplementary file, Fig. **S1**)  Supplementary Information
Genes (23): BHLHE40 BYSL CRISPLD2 FPR2 GART HNRNPF JOSD1 KCTD20 NFKBID NOTCH3 PHLDB1 PIP4K2A PLEKHG5 PLK3 SEMA4C SGK1 SLC15A4 SLC25A43 TNFAIP3 TNFSF18 TPM3 UTP6 WWTR1

Column: 41598_2023_38681_MOESM1_ESM.pdf-434-HEATR1
Caption: statistically significant increase of Myc in normal compared to tumour tissue (Supplementary file, Fig. **S1**)  Supplementary Information
Genes (24): APOBEC3A CD209 CEP170 DCUN1D3 DEDD DPYSL2 FHL5 GPR135 INSR JAM3 JDP2 JUNB LMNA MPZL1 MSANTD3 NFIL3 NR4A3 PDE4B PELI1 RASSF2 RNASE2 SEC23A SMARCAL1 TNFRSF1A

Column: 41598_2023_38681_MOESM1_ESM.pdf-434-LHFP
Caption: statistically significant increase of Myc in normal compared to tumour tissue (Supplementary file, Fig. **S1**)  Supplementary Information
Genes (24): ARHGEF7 ASAP1 C1orf216 CAMK4 CAP1 CHIC2 CXCL8 EGR3 ELL2 FPR1 ICAM1 IL2RA MLKL MTERF4 OSMR PIK3R1 PPM1D PRPF38A RALGDS RHOB RNF19B S100A8 SYNCRIP TUBA1A

Column: 41598_2023_38681_MOESM1_ESM.pdf-434-CYB5A
Caption: statistically significant increase of Myc in normal compared to tumour tissue (Supplementary file, Fig. **S1**)  Supplementary Information
Genes (24): ACTN1 AFAP1 AMMECR1L ARID5A ARNT BHMT2 CHST11 COTL1 CSGALNACT2 FOS GNB1 HEPH IL1B IL4R KHDRBS1 LATS2 MYADM NR4A3 PABPC1 PAIP2 POLR2D RERGL THBS1 VSIR

Column: 41598_2023_38681_MOESM1_ESM.pdf-434-S100A12
Caption: statistically significant increase of Myc in normal compared to tumour tissue (Supplementary file, Fig. **S1**)  Supplementary Information
Genes (24): ADAM17 ADAMTS1 ARID5B BCL9L CAMK4 CCL2 CEP170 CRLF3 DNAJB5 FCHSD2 HIVEP2 IFNAR2 KIRREL1 MRC1 PDK1 PLXND1 PPM1F PRMT5 PSMD11 RASSF3 RBM7 STAT4 WDR47 ZFP36L1

Column: 41598_2023_38681_MOESM1_ESM.pdf-434-FAM43A
Caption: statistically significant increase of Myc in normal compared to tumour tissue (Supplementary file, Fig. **S1**)  Supplementary Information
Genes (23): CHSY1 DCLRE1B EPB41L2 FLNA GALC HBEGF HEATR1 MSH6 NUP58 P2RY8 PAK1IP1 PER2 PLAUR PTP4A1 PXDC1 SERPINB8 SLC35G2 SPRY1 STEAP4 TCF4 TCP11L1 TET3 WTAP

Column: 41598_2023_38681_MOESM1_ESM.pdf-435-GON4L
Caption: statistically significant increase of Myc in normal compared to tumour tissue (Supplementary file, Fig. **S1**)  Supplementary Information
Genes (26): ABCB6 ATP2B4 BCL9L CEACAM3 CLEC4C DUSP12 FCGR3B FOSB GBP1 HNRNPH1 MMP14 NOLC1 NONO NXPE3 PROS1 S100PBP SHROOM4 SLC11A1 TASL TNFRSF10D TSR1 UCK2 UTP25 WDPCP WDR43 ZNF267

Column: 41598_2023_38681_MOESM1_ESM.pdf-435-FCGR2A
Caption: statistically significant increase of Myc in normal compared to tumour tissue (Supplementary file, Fig. **S1**)  Supplementary Information
Genes (26): A2M ADCY3 ANXA5 APOBEC3C CLASP1 DDX3X DYRK3 ELK3 FOLR2 GLIPR2 KCTD11 LILRB2 LMCD1 NNMT PDIA5 PPRC1 PTP4A1 RBM8A RGS9 SELL SF3B1 SH3BP5 SKIL TAF12 USP18 ZFP69B

Column: 41598_2023_38681_MOESM1_ESM.pdf-435-RLF
Caption: statistically significant increase of Myc in normal compared to tumour tissue (Supplementary file, Fig. **S1**)  Supplementary Information
Genes (26): ARHGDIB C1R CD53 CHIC2 COLGALT1 CSF1R DDX21 EGR1 EHD2 HK3 KCNK3 NOCT NOTCH2 PHC2 PPP1R3B S1PR3 SFXN3 SH3PXD2B SHC1 SLC2A1 SLC2A3 TNFRSF10A TRPC4 YEATS2 ZC3H12A ZNF496

Column: 41598_2023_38681_MOESM1_ESM.pdf-435-FTO
Caption: statistically significant increase of Myc in normal compared to tumour tissue (Supplementary file, Fig. **S1**)  Supplementary Information
Genes (25): ADAP2 ARHGAP29 ATP13A3 CCDC88A CGAS CXCL3 DAXX FSTL3 H6PD LILRA5 MB21D2 NBPF10 NFKB2 NLRP3 PCDHGC3 PDK1 SAMSN1 SIRPA SLC25A43 SMAP2 SRSF4 SULT1B1 SUPT6H SYDE1 ZNF281

Column: 41598_2023_38681_MOESM1_ESM.pdf-435-SFRS7
Caption: statistically significant increase of Myc in normal compared to tumour tissue (Supplementary file, Fig. **S1**)  Supplementary Information
Genes (26): ARRB1 BTBD19 C19orf38 CLEC4A DEDD DYNC1I1 ELL2 GNAI2 GPLD1 HEATR5B HNRNPU IRF2BP2 KPNB1 LRP1 MCMBP MID1 MTF1 NEMP2 ODF2 PLK2 PRXL2C SAMHD1 SLC13A5 TRIM5 VSTM1 ZHX2

Column: 41598_2023_38681_MOESM1_ESM.pdf-435-EIF2C1
Caption: statistically significant increase of Myc in normal compared to tumour tissue (Supplementary file, Fig. **S1**)  Supplementary Information
Genes (25): ATF7 CASP7 CSF2RB DNAJC10 ELMO1 ETS2 IFI16 IPO9 KIF3C LDLRAD3 LYAR MAP7D2 MS4A6E NRBP1 PDIA6 PDLIM1 PLEK RBMS1 SRGAP2 STAB1 TANGO6 TLNRD1 TRIM9 TRIP12 TTC27

Column: 41598_2023_38681_MOESM1_ESM.pdf-435-LOC284441
Caption: statistically significant increase of Myc in normal compared to tumour tissue (Supplementary file, Fig. **S1**)  Supplementary Information
Genes (25): ACBD3 ARPC2 B3GNT5 BGN C5orf58 CCL4L2 FCHSD2 GALC GLIPR1 GPR176 HNRNPA3 HSPA14 INKA2 IRAK3 IRS4 KCMF1 LIF MALT1 MSL1 NFKBIA PIEZO1 SIRPB2 SLC16A3 TAF5L TNFRSF1B

Column: 41598_2023_38681_MOESM1_ESM.pdf-435-PMP22
Caption: statistically significant increase of Myc in normal compared to tumour tissue (Supplementary file, Fig. **S1**)  Supplementary Information
Genes (24): CASP4 EHD3 EMILIN2 GTPBP4 IL10 INVS IPMK LRRC32 MNDA MTCP1 OSM PBX2 PRICKLE2 RGL1 RPS6KC1 SERPINB9 SIRPB1 TTC28 TUBB TUBGCP3 ULBP2 WDFY1 WDFY2 WEE1

Column: 41598_2023_38681_MOESM1_ESM.pdf-435-SFPQ
Caption: statistically significant increase of Myc in normal compared to tumour tissue (Supplementary file, Fig. **S1**)  Supplementary Information
Genes (26): ACLY AOAH CACNA2D1 CASP1 CASP5 CBLB CCNYL1 CLEC4D CXCR2 EIF4A3 ENO1 EPC1 FGD5 IL13RA2 LBR LCP2 LHX8 OTUD3 PANX1 PPT1 RALB RUBCNL STC1 SUPT7L THRAP3 YY1AP1

Column: 41598_2023_38681_MOESM1_ESM.pdf-435-SH2B3
Caption: statistically significant increase of Myc in normal compared to tumour tissue (Supplementary file, Fig. **S1**)  Supplementary Information
Genes (25): AGTPBP1 BHLHE41 CD86 CEBPD CMIP DENND5A EEIG2 EML4 ETV3 FBXO42 HCLS1 IL7R ITGB1 ITPRIP JMJD6 KRT75 LYN MSRB3 RNASE1 SF3A3 TEAD4 TFPI UBC UGGT1 ZCCHC24

Column: 41598_2023_38681_MOESM1_ESM.pdf-435-PIP5K1A
Caption: statistically significant increase of Myc in normal compared to tumour tissue (Supplementary file, Fig. **S1**)  Supplementary Information
Genes (25): ADGRE1 AJUBA ALDH18A1 ARRDC3 C1S CALD1 COL12A1 DISC1 EXOSC10 FPR3 LINGO1 LIPN LRRC42 MAT2A MFSD11 MKNK1 PCBP1 POFUT4 RFX3 RIPK1 STARD13 TP53BP2 TPM4 TTLL4 WDR26

Column: 41598_2023_38681_MOESM1_ESM.pdf-436-GPR161
Caption: statistically significant increase of Myc in normal compared to tumour tissue (Supplementary file, Fig. **S1**)  Supplementary Information
Genes (24): ABCF1 ARL5B BBS9 BICD1 CD68 CEP135 DDX5 FAM20A HDGF HDX LIPI MAF MPEG1 NCKAP1L PGM2L1 RGS2 SDCCAG8 SLC43A3 SPSB1 TTC4 TXNDC12 TYMP TYMS YBX1

Column: 41598_2023_38681_MOESM1_ESM.pdf-436-CFHR1
Caption: statistically significant increase of Myc in normal compared to tumour tissue (Supplementary file, Fig. **S1**)  Supplementary Information
Genes (25): CAVIN1 CD14 CD200 CD33 CHD1 COL4A2 CREM EOGT FZD5 GPN1 GPR4 GUCY1B1 HMOX1 IDH1 IRAK2 LAIR1 MS4A6A PLEKHA2 RASGRP4 RELB RNF24 SPARC TARDBP TMEM217 TNFSF11

Column: 41598_2023_38681_MOESM1_ESM.pdf-436-MMP8
Caption: statistically significant increase of Myc in normal compared to tumour tissue (Supplementary file, Fig. **S1**)  Supplementary Information
Genes (25): APOL3 CD300C DENND3 EIF2S3 FUT4 GPCPD1 GUCY1A2 INSIG2 IRF9 KDM3A METAP1D NIBAN1 PARP1 PNRC1 PREX1 PRKCB PRMT2IP RASGRP2 SLC1A4 SLC24A4 SOX7 SP100 USP31 WIPF2 YME1L1

Column: 41598_2023_38681_MOESM1_ESM.pdf-436-ZNF462
Caption: statistically significant increase of Myc in normal compared to tumour tissue (Supplementary file, Fig. **S1**)  Supplementary Information
Genes (25): ADAMTS2 AGAP1 APLF CCDC184 CD69 DAB2 FOSL1 FOXC2 GPR84 HNRNPR LONRF3 NES PLEKHG2 PUS7 SIGLEC5 SIGLEC9 SLC25A37 SLC4A1AP TAF11 TRDMT1 TRPV2 UGDH WDR33 YWHAG ZMYM4

Column: 41598_2023_38681_MOESM1_ESM.pdf-436-SLC6A5
Caption: statistically significant increase of Myc in normal compared to tumour tissue (Supplementary file, Fig. **S1**)  Supplementary Information
Genes (26): AGO3 C1RL CASP8 CCDC102B CEMIP2 DYSF EEF1AKMT3 ENAH FHL3 HIP1 ITPRIPL1 LILRB1 LY6G6C NLRC4 P3H1 PLXDC2 POLR3C RBMXL1 RFTN1 SEL1L3 SPEN SPRY4 TMEM106A TTC21B WASF2 ZSWIM2

Column: 41598_2023_38681_MOESM1_ESM.pdf-436-VEZT
Caption: statistically significant increase of Myc in normal compared to tumour tissue (Supplementary file, Fig. **S1**)  Supplementary Information
Genes (26): ADGRE2 ATF2 CALCOCO2 CASC3 CD5 EMC1 FKBP7 GFRAL GTPBP2 HAT1 IFNGR2 IL24 IL6R KCTD3 KDM5B NFATC1 P2RX1 PDCD1LG2 PEAK1 RNF19A RSU1 SKI SLC35G2 SMC6 UBE2Z VANGL1

Column: 41598_2023_38681_MOESM1_ESM.pdf-436-FCN1
Caption: statistically significant increase of Myc in normal compared to tumour tissue (Supplementary file, Fig. **S1**)  Supplementary Information
Genes (26): APOLD1 CDC42EP3 CEACAM4 DAAM2 DHX9 DYNC1I2 FSTL1 GFOD1 GIT2 HNRNPC JAG1 MAP2K3 MYO1G OSBPL11 PLEKHG1 R3HDM1 SAP30 SLC16A1 SRBD1 SWAP70 THOC5 TLR1 TNFSF13B TRNAU1AP TTC13 ZNF597

Column: 41598_2023_38681_MOESM1_ESM.pdf-436-FADS3
Caption: statistically significant increase of Myc in normal compared to tumour tissue (Supplementary file, Fig. **S1**)  Supplementary Information
Genes (26): AATF ACTN3 C3 CALHM5 CAPZA1 CNOT12 CR1 DSCC1 EIF2B4 FYN IL4I1 KLRG1 MAP3K2 MYO1B NRAS PDE3A RAD51B RASAL2 RPH3A SACS TAF13 TNFAIP1 TRAF1 URB2 YBX3 ZBTB2

Column: 41598_2023_38681_MOESM1_ESM.pdf-436-OAS3
Caption: statistically significant increase of Myc in normal compared to tumour tissue (Supplementary file, Fig. **S1**)  Supplementary Information
Genes (24): AVEN AXL BCL6B BMP2K BTN2A1 CDH11 CXCR1 CXCR4 EHBP1 GYPC MCAM MEDAG NAMPT NOS2 PAG1 RFFL RUNX2 SLCO2B1 STK17B TRA2B UBTD2 WDR75 ZNF830 ZYX

Column: 41598_2023_38681_MOESM1_ESM.pdf-436-CCNL1
Caption: statistically significant increase of Myc in normal compared to tumour tissue (Supplementary file, Fig. **S1**)  Supplementary Information
Genes (24): ADGRE3 BARD1 BMP1 CD226 CHSY3 CLEC7A COL27A1 DCBLD1 F2R GRK5 HCK IER3 KCNJ8 KIF2A LIX1L LPGAT1 MBD5 MYLK NAV1 PLEKHM2 PLEKHM3 S100A7 TGFB1 VSIG4

Column: 41598_2023_38681_MOESM1_ESM.pdf-436-LCP1
Caption: statistically significant increase of Myc in normal compared to tumour tissue (Supplementary file, Fig. **S1**)  Supplementary Information
Genes (26): ACTR3 BLMH CCL7 CCL8 CD4 CDC42EP4 DDX50 DHX57 EGLN3 ELK4 EPAS1 FAM110D HELB IL1R1 KDM6B KLHL33 LILRA1 MT1X NIN NRIP1 OLFML2B PCDHAC2 RIMKLA SLC30A1 ST3GAL2 TRIM38

Column: 41598_2023_38681_MOESM1_ESM.pdf-437-CDK2
Caption: statistically significant increase of Myc in normal compared to tumour tissue (Supplementary file, Fig. **S1**)  Supplementary Information
Genes (25): AGFG1 ANTXR2 APOBEC3F ARHGAP30 CD72 CNOT11 DOCK2 DOK2 EHD4 EVA1C FBXL7 FLI1 GAS2L3 GRK3 KATNAL1 KRT32 MAML2 ME1 PLOD1 PUS10 SPOP THEMIS2 THG1L TMEM67 TUBB6

Column: 41598_2023_38681_MOESM1_ESM.pdf-437-LRRC33
Caption: statistically significant increase of Myc in normal compared to tumour tissue (Supplementary file, Fig. **S1**)  Supplementary Information
Genes (26): ABLIM3 APAF1 ARL13B C17orf107 CGREF1 CNRIP1 CPAP DBH DNAJC18 ETV6 FIRRM GEMIN4 IER5 IRF1 MCTP2 NAP1L1 NFAM1 P4HA2 PTPN12 RAB9B SDC3 STK38 THADA TMEM255B XRCC5 ZNF318
